Paper: PMC12334871
Gene lists read by software from the paper's tables and supplementary files (Rummagene). Names were converted to human gene symbols, whatever the organism studied; row order is not kept.

Column: GLIA-73-1928.nxml-TABLE_1-Unnamed_0
Genes (50): BDNF C3 CCL5 CNTFR CX3CL1 CXCL10 EGF EGFL7 EGFR FGF12 FGF14 FGFR1 IGF2BP2 IGFBP2 IGFBP3 IGFBP4 IGFBP5 IGFBP7 IL10RA IL12RB2 IL15 IL17RA IL17RB IL18 IL18R1 IL1R1 IL1RAP IL1RAPL1 IL1RAPL2 IL4R IL6 IL6R MEGF11 PDGFRB TGFB1 TGFB2 TGFBR1 TGFBR2 TGFBR3 TLR1 TLR10 TLR2 TLR5 TLR7 TNF TNFRSF1A TNFRSF1B TNFRSF21 VEGFA VEGFC
